Paper: PMC11965366
Gene lists read by software from the paper's tables and supplementary files (Rummagene). Names were converted to human gene symbols, whatever the organism studied; row order is not kept.

Column: 41598_2025_94795_MOESM2_ESM.pdf-3-Antibody
Genes (8): ACTA2, GAPDH, KDR, NOS3, PECAM1, SMAD2, SNAI1, TWIST1

Column: 41598_2025_94795_MOESM2_ESM.pdf-4-Antibody
Genes (5): ACTA2, KDR, LCN2, PECAM1, SNAI1
